Paper: PMC9731410
Source: Rummagene, which extracts columns of genes from supplementary tables. Genes are given as human symbols even where the study used another organism, and not in the table's order.

Column: pone.0278296.pdf-1-SYMBOL
Genes (21): GZMK, NIBAN3, RBPMS2, CLDN12, CMBL, TBC1D3H, CTSW, FADS3, RIMBP2, VPREB3, CLEC17A, KLRC1, SERF1A, MKRN3, SCN3A, TCL1A, KRT72, PAK6, ARHGEF25, XK, CD177
